Paper: PMC12749530 (part 1 of 2)
Gene lists read by software from the paper's tables and supplementary files (Rummagene). Names were converted to human gene symbols, whatever the organism studied; row order is not kept.

Column: 42003_2025_9226_MOESM4_ESM.xlsx-Fig_2F-Fig_2F_The_expression_levels_of_cold_stress_hormone_related_genes_Threshold_FDR_0_05_and_log2fold_change_0; 42003_2025_9226_MOESM4_ESM.xlsx-Fig_2F-Unnamed_2
Genes (87): ADCY1, ADCY10, ADCY6, ADCY9, ARHGEF11, ATF2, ATP2A1, BCL2, BRAF, CACNA1C, CACNA1S, CREB1, CREB5, CREBBP, DIO2, DIO3, EGFR, EGR1, EP300, ESR1, FOS, FOXO1, GHR, GNA12, GNA13, GNAQ, GSK3B, IGF1, IRS1, ITGAV, ITPR2, ITPR3, JAK2, JUNB, KAT2B, KCNK2, KRAS, LRP6, MAFB, MAP2K4, MAP2K6, MAP3K1, MAPK8, MAPK9, MDM2, MED1, MED12, MED13, MED13L, MED14, MEF2A, MEF2C, MMP16, MTOR, NCEH1, NCOA1, NCOA2, NCOA3, NCOR1, NOTCH2, NR4A2, PDE4A, PDE4B, PDE4D, PDE8A, PDPK1, PIK3CA, PIK3CB, PLCB1, PLCB4, PLCE1, PLD1, PRKACB, PRKCA, RXRA, SGK1, SOCS3, SOS1, SOS2, SP1, STAR, STAT5B, TBC1D4, THRB, TRPV5, WNK1, WNK2

Column: 42003_2025_9226_MOESM4_ESM.xlsx-Fig_2F-Unnamed_4
Genes (90): ADCY10, ADCY2, ADCY9, AKT2, ARHGEF11, ATP1A2, ATP2A1, ATP2A2, BCL2, BRAF, CACNA1S, CREB1, CREB5, CREBBP, CRKL, DIO2, DIO3, EGFR, EGR1, EP300, GHR, GNA12, GNA13, GNAQ, GSK3B, HBEGF, IGF1, IRS1, ITGAV, ITPR2, ITPR3, JAK2, KAT2B, KRAS, LRP5, LRP6, MAP2K3, MAP2K4, MAP2K6, MAPK10, MAPK9, MDM2, MED1, MED12, MED12L, MED13, MED13L, MED16, MED24, MEF2A, MEF2C, MEF2D, MMP25, MTOR, MYH7, NCOA1, NCOA2, NCOA3, NCOR1, PDE4A, PDE4D, PDPK1, PFKFB2, PFKL, PIK3CA, PIK3R2, PLCB1, PLCB4, PLCE1, PLD1, PLN, PRKACA, PRKACB, PRKCA, RCAN1, RCAN2, RXRA, SLC2A1, SLC34A3, SLC9A1, SOS1, SOS2, SP1, STAT5B, TBC1D4, THRA, THRB, WNK1, WNK2, WNK3

Column: 42003_2025_9226_MOESM4_ESM.xlsx-Fig_2F-Unnamed_6
Genes (91): ADCY1, ADCY10, ADCY2, ADCY9, AKT2, ARHGEF11, ATP1A2, ATP2A1, ATP2A2, BCL2, BRAF, CACNA1S, CREB1, CREB5, CREBBP, CRKL, DIO2, DIO3, EGFR, EGR1, EP300, GHR, GNA12, GNA13, GNAQ, GSK3B, HBEGF, IGF1, IRS1, ITGAV, ITPR2, ITPR3, JAK2, KAT2B, KRAS, LRP5, LRP6, MAP2K3, MAP2K4, MAP2K6, MAPK10, MAPK9, MDM2, MED1, MED12, MED12L, MED13, MED13L, MED16, MED24, MEF2A, MEF2C, MEF2D, MMP25, MTOR, MYH7, NCOA1, NCOA2, NCOA3, NCOR1, PDE4A, PDE4D, PDPK1, PFKFB2, PFKL, PIK3CA, PIK3R2, PLCB1, PLCB4, PLCE1, PLD1, PLN, PRKACA, PRKACB, PRKCA, RCAN1, RCAN2, RXRA, SLC2A1, SLC34A3, SLC9A1, SOS1, SOS2, SP1, STAT5B, TBC1D4, THRA, THRB, WNK1, WNK2, WNK3

Column: 42003_2025_9226_MOESM4_ESM.xlsx-Fig_2F-Unnamed_8
Genes (26): ADCY4, ADCY5, ADCY6, ADCY9, ARHGEF1, ARHGEF11, ATF6B, CREB3L2, CYP27B1, EGFR, FGFR1, GNA12, HBEGF, MEF2D, MMP15, MMP17, MMP25, PDE4A, PLCB2, PLCB4, PLD2, PRKACA, PRKCG, RXRA, SGK1, TRPV5

Column: 42003_2025_9226_MOESM4_ESM.xlsx-Fig_2F-Unnamed_10
Genes (31): ADCY4, ADCY5, ADCY6, ADCY9, ARHGEF1, ARHGEF11, ATF6B, BGLAP, CREB3L2, CYP27B1, EGFR, FGFR1, GNA12, HBEGF, MEF2D, MMP13, MMP15, MMP17, MMP25, PDE4A, PDE4C, PLCB2, PLCB4, PLD2, PRKACA, PRKCG, RXRA, SGK1, SLC34A2, SLC34A3, TRPV5

Column: 42003_2025_9226_MOESM4_ESM.xlsx-Fig_2F-Unnamed_12
Genes (85): ADCY2, ADCY3, ADCY4, ADCY5, ADCY6, ADCY7, ADCY8, ADCY9, AGT, AKT1, ARHGEF1, ARHGEF11, ATF6B, ATP1A1, ATP1A2, ATP1B2, ATP2A2, CACNA1C, CACNA1D, CACNA1G, CACNA1H, CACNA1I, CREB3L1, CREB3L2, CREB5, CREBBP, CYP27B1, DIO3, EGFR, EP300, ESR1, FGFR1, FOXO1, GNA12, ITPR3, KAT2A, KCNK2, KCNK3, LDLR, MED12, MED16, MED24, MEF2D, MMP17, MMP25, MTOR, MYC, MYH7, NCOR1, NOTCH1, NOTCH2, NOTCH3, NOTCH4, NR4A2, PDE4A, PDE4C, PDPK1, PFKFB2, PIK3CD, PLCB2, PLCB3, PLCB4, PLCD3, PLCD4, PLCG1, PLD2, PLN, PRKACA, PRKCA, PRKCG, PTH1R, RCAN2, SCARB1, SLC16A2, SLC2A1, SLC34A2, SLC34A3, SLC9A1, SP1, THRB, TRPV5, TSC2, WNK1, WNK2, WNK4

Column: 42003_2025_9226_MOESM4_ESM.xlsx-Fig_2F-Unnamed_14
Genes (91): ADCY2, ADCY3, ADCY4, ADCY5, ADCY6, ADCY7, ADCY8, ADCY9, AGT, AKT1, ARHGEF1, ARHGEF11, ATF6B, ATP1A1, ATP1A2, ATP1B2, ATP2A1, ATP2A2, CACNA1C, CACNA1D, CACNA1F, CACNA1G, CACNA1H, CACNA1I, CREB3L1, CREB3L2, CREB5, CREBBP, CYP27B1, DIO3, EGFR, EP300, ESR1, FGFR1, FOXO1, GCM2, GNA12, ITPR3, KAT2A, KCNK2, KCNK3, LDLR, MC2R, MED12, MED16, MED24, MEF2D, MMP17, MMP25, MTOR, MYC, MYH7, NCOR1, NOTCH1, NOTCH2, NOTCH3, NOTCH4, NR4A2, NR5A1, PDE4A, PDE4C, PDPK1, PFKFB2, PIK3CD, PLCB2, PLCB3, PLCB4, PLCD3, PLCD4, PLCG1, PLD2, PLN, PRKACA, PRKCA, PRKCG, PTH1R, PTHLH, RCAN2, SCARB1, SLC16A2, SLC2A1, SLC34A2, SLC34A3, SLC9A1, SP1, THRB, TRPV5, TSC2, WNK1, WNK2, WNK4

Column: 42003_2025_9226_MOESM4_ESM.xlsx-Fig_2F-Unnamed_16
Genes (102): ADCY10, ADCY2, ADCY4, ADCY5, ADCY6, ADCY8, ADCY9, ARHGEF11, ATF6B, ATP1A1, ATP1A2, ATP1B1, ATP1B4, ATP2A2, BCAR1, BGLAP, BRAF, CACNA1C, CACNA1H, CACNA1S, CDKN1A, CREB1, CREBBP, CYP27B1, DIO2, DIO3, EGFR, EP300, ESR1, FOS, FOXO1, GATA4, GCM1, GHR, GNAQ, IGF1, IRS1, ITGB3, ITPR1, ITPR2, ITPR3, KAT2A, KCNK3, LDLR, LRP6, MAP2K4, MAPK11, MAPK14, MED1, MED12, MED12L, MED13, MED13L, MED14, MED16, MED24, MTOR, MYC, NCOA1, NCOA2, NCOA3, NCOR1, NOTCH1, NOTCH2, NOTCH3, NOTCH4, NR0B1, PDE4B, PDE4C, PDE8B, PDPK1, PFKFB2, PIK3CB, PIK3R1, PLCB1, PLCB3, PLCB4, PLCD3, PLCD4, PLCG1, PRKCA, PRKCG, PTK2, RAF1, RXRA, RXRB, SGK1, SIN3A, SLC16A10, SLC34A3, SLC9A1, SOCS2, SOCS3, SOS1, SOS2, SP1, SRC, STAT5B, TRPV5, TSC2, WNK1, WNK4

Column: 42003_2025_9226_MOESM4_ESM.xlsx-Fig_2F-Unnamed_18
Genes (98): ADCY10, ADCY4, ADCY5, ADCY6, ADCY8, ADCY9, ARHGEF11, ATF6B, ATP1A1, ATP1A2, ATP1B1, ATP2A2, BCAR1, BGLAP, BRAF, CACNA1C, CACNA1H, CACNA1S, CDKN1A, CREB1, CREBBP, CYP27B1, DIO2, DIO3, EGFR, EP300, ESR1, FOS, FOXO1, GATA4, GCM1, GHR, GNAQ, IGF1, IRS1, ITGB3, ITPR1, ITPR2, ITPR3, KAT2A, KCNK3, LDLR, LRP6, MAP2K4, MAPK11, MAPK14, MED1, MED12, MED12L, MED13, MED13L, MED14, MED16, MED24, MTOR, MYC, NCOA1, NCOA2, NCOA3, NCOR1, NOTCH1, NOTCH2, NOTCH3, NOTCH4, NR0B1, PDE4B, PDE4C, PDE8B, PDPK1, PFKFB2, PIK3CB, PIK3R1, PLCB1, PLCB3, PLCB4, PLCD3, PLCG1, PRKCA, PRKCG, PTK2, RAF1, RXRA, RXRB, SGK1, SIN3A, SLC16A10, SLC9A1, SOCS2, SOCS3, SOS1, SOS2, SP1, SRC, STAT5B, TRPV5, TSC2, WNK1, WNK4

Column: 42003_2025_9226_MOESM4_ESM.xlsx-Fig_2G-Fig_2G_The_expression_levels_of_immune_response_related_genes_Threshold_FDR_0_05_and_log2fold_change_0; 42003_2025_9226_MOESM4_ESM.xlsx-Fig_2G-Unnamed_2
Genes (210): ACKR2, ACKR4, ADIPOQ, AIF1, AMH, ANXA1, ARG2, B2M, BATF, BAX, BMP7, BTNL9, C1QA, C1QB, C1QC, C1QTNF2, C1QTNF5, C1S, C2, C3, C4A, C5AR1, C7, C8G, C9, CALR, CCL14, CCL19, CCL2, CCL21, CCL22, CCL26, CCL4, CCL5, CCL8, CCR1, CCR2, CCR5, CCRL2, CD14, CD1D, CD200, CD209, CD244, CD3D, CD3E, CD4, CD40, CD74, CD80, CD86, CD8A, CFB, CFD, CFI, CFP, CGAS, CHGA, CITED1, CNPY3, CNTFR, COL11A2, CSF1, CSF1R, CSF2RB, CSF3, CSF3R, CST7, CTSH, CTSS, CTSV, CUEDC2, CX3CL1, CX3CR1, CXCL10, CXCL12, CXCL14, CXCL9, CXCR3, CXCR4, CYBA, DEFB1, DHX58, DUSP10, EBI3, ECSIT, EMID1, EXOSC3, FADD, FCER1G, FCN2, FES, FLOT1, FYN, GAPDH, GATA6, GDF10, GPR183, GZMM, HMGB2, HSPA1L, IFI30, IFI35, IFIT3, IFNAR2, IL10RA, IL10RB, IL13RA2, IL15, IL17B, IL17RA, IL1R1, IL20RB, IL27RA, IL2RG, IL34, INHA, INHBE, IRF1, IRF3, IRF7, IRF8, ISG15, ITM2A, JAK3, KIT, KLRK1, LAT2, LCK, LTB, LY86, LY9, LY96, MAD2L2, MATK, MIF, MSR1, MSRB1, MX1, MYD88, N4BP3, NFIL3, NGFR, NMI, NOD1, NOD2, NRROS, OAS1, OAS2, OSMR, PARK7, PHB2, PLSCR1, PPP1R14B, PQBP1, PSME1, PSME2, PTGDS, PTPN6, PVRIG, PYCARD, RAB20, RAB34, RAB7B, RAC2, RFXANK, RGCC, RIPK3, RNASE6, ROMO1, RPS3, RPS6, RSAD2, S100A14, SASH3, SCIMP, SELENOS, SERPING1, SLAMF6, SLC15A3, SLPI, STING1, SYK, TAP1, TAP2, TAPBP, TGFB1, TGFB3, THPO, TLR1, TLR8, TLR9, TMEM126A, TNFRSF12A, TNFRSF13C, TNFRSF1B, TNFRSF25, TNFSF13, TNFSF13B, TNFSF18, TRAT1, TRIM14, TWIST1, TYROBP, UNC93B1, VAMP8, XCL1, XCR1, ZBP1, ZCCHC3

Column: 42003_2025_9226_MOESM4_ESM.xlsx-Fig_2G-Unnamed_4; 42003_2025_9226_MOESM4_ESM.xlsx-Fig_2G-Unnamed_6
Genes (231): AIF1, ANXA1, ARG2, B2M, BATF, BAX, BCL10, BLK, BLNK, BMP5, C1QA, C1QB, C1QC, C1QTNF2, C1QTNF3, C1QTNF5, C1QTNF7, C1S, C2, C3, C4A, CALR, CCL14, CCL16, CCL19, CCL2, CCL21, CCL26, CCL4, CCL5, CCL8, CCR1, CCR10, CCR2, CCR5, CCRL2, CD14, CD180, CD1D, CD200, CD209, CD244, CD27, CD3D, CD3E, CD4, CD40, CD74, CD86, CD8A, CD8B, CDC42EP2, CFD, CFP, CGAS, CLCF1, CMKLR1, CNPY3, CSF1, CSF2RB, CST7, CTSH, CTSK, CTSL, CTSS, CTSV, CUEDC2, CX3CL1, CX3CR1, CXCL10, CXCL12, CXCL14, CXCL2, CXCL9, CXCR3, CXCR4, CXCR6, CYBA, CYBB, CYSLTR1, DEFB1, DHX58, DLL1, DUSP10, EBI3, ECSIT, EDA, EMID1, ENPP2, FAS, FASLG, FCER1G, FCGR1A, FCN2, FES, FLOT1, GAPDH, GATA6, GDF10, GLDN, GPR17, HMGB2, HSPA1L, IFI30, IFI35, IFIT3, IFNAR2, IL10, IL10RA, IL10RB, IL12RB1, IL13RA2, IL15, IL17RA, IL18, IL18R1, IL1R1, IL20RB, IL21R, IL25, IL27RA, IL2RA, IL2RG, IL33, IL34, INHBB, IRF1, IRF7, IRF8, ISG15, ITM2A, JAK3, KIT, KLRK1, LAT2, LCK, LIF, LIME1, LTB, LY86, LY9, LY96, MAD2L2, MATK, MIF, MPL, MSR1, MSRB1, MX1, MYD88, N4BP3, NFIL3, NMI, NOD2, NOS2, NR1I2, NRROS, OAS1, OAS2, OSMR, P2RX7, PARK7, PDIA3, PHB2, PLSCR1, PQBP1, PSME1, PSME2, PTPN6, PVRIG, PYCARD, RAB20, RAB27A, RAB34, RAB7B, RAC2, RFXANK, RIGI, RNASE6, ROMO1, RPS3, RPS6, RSAD2, S100A14, SCARA3, SCIMP, SELENOS, SERPING1, SH2D1A, SLAMF6, SLC15A3, SLPI, SRC, STAT1, STING1, SYK, TAP1, TAP2, TAPBP, TASL, TGFB1, THPO, TIFA, TLR3, TLR7, TLR8, TMEM126A, TNFRSF11A, TNFRSF11B, TNFRSF12A, TNFRSF13B, TNFRSF13C, TNFRSF17, TNFRSF1B, TNFRSF21, TNFRSF25, TNFSF12, TNFSF13, TNFSF13B, TNFSF14, TNFSF18, TNFSF9, TWIST1, TXK, TYROBP, ULBP1, UNC93B1, VAMP8, XCR1, ZBP1, ZCCHC3

Column: 42003_2025_9226_MOESM4_ESM.xlsx-Fig_2G-Unnamed_8
Genes (192): ACKR4, ACVR1C, ACVR2B, AIF1, ATP1B1, B2M, BATF, BLNK, BMI1, BMP5, BMP7, BPIFC, C1QA, C1QB, C1QC, C1QTNF3, C1QTNF7, C1S, C2, C9, CALR, CCL14, CCL2, CCL26, CCL3L1, CCL5, CCL8, CCR1, CCR5, CCRL2, CD14, CD180, CD1D, CD209, CD244, CD27, CD3D, CD40, CD74, CD84, CD86, CD8A, CD8B, CFI, CFP, CGAS, CHGA, CITED1, CMKLR1, CNOT7, CNTF, COL11A2, COL14A1, COL17A1, COL21A1, CREB1, CST7, CTSB, CTSS, CTSV, CX3CR1, CXCL10, CXCL11, CXCL14, CXCL9, CXCR4, CYBA, CYBB, CYSLTR1, DHX58, EBAG9, EDAR, EMID1, EXOSC3, F2RL1, FCER1G, FCGR1A, GATA3, HMGB2, HSP90AA1, HSP90AB1, HSPA4, HSPA6, HSPA8, IDE, IFI30, IFI35, IFIH1, IFIT3, IL10, IL13RA2, IL18, IL18R1, IL20RA, IL36R, IL7, IRAK1BP1, IRAK4, IRF1, IRF7, IRF8, ISG15, ISG20, ITM2A, JAK2, KLRK1, LAT2, LBP, LCK, LGR4, LRRC14, LTB, LY86, LY96, LYAR, MAD2L2, MAP3K7, MASP1, MATK, MFSD6, MIF, MORC3, MSR1, MX1, NFATC2, NFIL3, NFYA, NFYB, NMI, OAS1, OAS2, PDIA3, PGLYRP1, PJA2, PLSCR1, PRLR, PSEN1, PSME1, PSME2, PTPN6, PYCARD, RAB27A, RBPJ, RELT, RIGI, RNASE6, ROMO1, RPS6, RSAD2, S100A12, SAMHD1, SCIMP, SELENOS, SENP7, SH2D1A, SLAMF6, SLC15A3, SNAP23, SOCS5, STAT1, STAT4, SYK, TAP1, TAP2, TASL, TFRC, THBS1, TIFA, TLR2, TLR3, TLR7, TLR8, TMEM126A, TNF, TNFRSF12A, TNFRSF17, TNFRSF19, TNFSF13B, TNFSF8, TRAF6, TRAT1, TRIM14, TRIM59, TXK, TYRO3, TYROBP, VAMP8, VTCN1, WNT5A, XCR1, ZBP1, ZNF397

Column: 42003_2025_9226_MOESM4_ESM.xlsx-Fig_2G-Unnamed_10
Genes (215): ACKR4, ACVR1C, ACVR2B, AIF1, ALOX15, ATP1B1, B2M, BATF, BLNK, BMI1, BMP5, BMP7, BMPR1B, BPIFC, C1QA, C1QB, C1QC, C1QTNF3, C1QTNF7, C1S, C2, C9, CALR, CCL11, CCL14, CCL2, CCL26, CCL3L1, CCL5, CCL8, CCR1, CCR5, CCRL2, CD14, CD180, CD1D, CD209, CD244, CD27, CD28, CD3D, CD40, CD70, CD74, CD84, CD86, CD8A, CD8B, CFI, CFP, CGAS, CHGA, CITED1, CLEC5A, CMKLR1, CNOT7, CNTF, COL11A2, COL14A1, COL17A1, COL21A1, CREB1, CST7, CTSB, CTSS, CTSV, CX3CR1, CXCL10, CXCL11, CXCL14, CXCL9, CXCR4, CXCR6, CYBA, CYBB, CYSLTR1, DEFB1, DHX58, EBAG9, EDAR, EMID1, EXOSC3, F2RL1, FASLG, FCER1G, FCGR1A, GATA3, GPR33, HMGB2, HSP90AA1, HSP90AB1, HSPA4, HSPA6, HSPA8, IDE, IFI30, IFI35, IFIH1, IFIT3, IFNLR1, IL10, IL13RA2, IL18, IL18R1, IL1A, IL20RA, IL27, IL36R, IL7, IRAK1BP1, IRAK4, IRF1, IRF7, IRF8, ISG15, ISG20, ITM2A, JAK2, KCNN4, KLRK1, LAT2, LBP, LCK, LGR4, LRRC14, LRRC19, LTB, LTF, LY86, LY96, LYAR, MAD2L2, MAP3K7, MASP1, MATK, MFSD6, MIF, MORC3, MSR1, MX1, NFATC2, NFIL3, NFYA, NFYB, NMI, OAS1, OAS2, PDIA3, PGLYRP1, PJA2, PLSCR1, POU2AF1, PRLR, PSEN1, PSME1, PSME2, PTGDS, PTPN6, PYCARD, RAB27A, RAG1, RBPJ, RELT, RIGI, RNASE6, ROMO1, RPS6, RSAD2, S100A12, SAMHD1, SCIMP, SELENOS, SENP7, SH2D1A, SLAMF6, SLC15A3, SNAP23, SOCS5, STAT1, STAT4, SYK, TAP1, TAP2, TASL, TFRC, THBS1, TIFA, TLR2, TLR3, TLR7, TLR8, TMEM126A, TNF, TNFRSF11B, TNFRSF12A, TNFRSF17, TNFRSF18, TNFRSF19, TNFSF13B, TNFSF8, TRAF6, TRAT1, TRIM14, TRIM59, TXK, TYRO3, TYROBP, USP44, VAMP8, VTCN1, WNT5A, XCL1, XCR1, ZBP1, ZNF397

Column: 42003_2025_9226_MOESM4_ESM.xlsx-Fig_2G-Unnamed_12
Genes (208): ACKR3, ACKR4, ACVR1B, ACVR1C, AIF1, AMHR2, ATG12, B2M, BATF, BAX, BLNK, BMPR2, C8G, C9, CANX, CCL2, CCL22, CCL26, CCL3L1, CCL4, CCL5, CCL8, CCR10, CCR5, CCR6, CCR7, CCR8, CCR9, CCRL2, CD180, CD1D, CD209, CD27, CD28, CD3E, CD40, CD40LG, CD74, CD79A, CD86, CD8A, CD8B, CGAS, CITED1, CLCF1, CLEC5A, CNOT7, CNTF, COL11A2, COL17A1, COLEC11, CREB1, CRP, CSF1R, CSF3R, CST7, CTSB, CTSS, CX3CR1, CXCL10, CXCL11, CXCL12, CXCL14, CXCL8, CXCL9, CXCR5, CXCR6, CYBA, CYSLTR1, DDX3X, DEFB1, DHX58, EBAG9, ECSIT, EMID1, EXOSC3, EXT1, F2RL1, FAS, FASLG, FCGR1A, FCN2, GAPDH, GDF10, GDF5, GDF6, GZMM, HAVCR2, HMGB2, HSP90AA1, HSP90AB1, HSPA8, IDE, IFI30, IFI35, IFIH1, IFIT3, IFNA1, IL12RB2, IL13RA2, IL17C, IL18, IL1A, IL1R2, IL21R, IL25, IL27, IL2RA, IL36R, INHBB, IRAK4, IRF1, IRF7, IRF8, ISG15, ISG20, ITM2A, JAG1, JAK2, KLRD1, KLRK1, LCK, LEPR, LRRC14, LTB, LTF, LY86, LY96, MAD2L2, MAP3K7, MARCO, MEF2C, MFSD6, MIF, MSRB1, MX1, NFIL3, NMB, NMI, OAS1, OAS2, OASL, OSMR, PARK7, PCK1, PGLYRP1, PHB2, PHF14, PJA2, PLSCR1, POLR3F, POU2AF1, PPP6C, PQBP1, PSEN1, PSMB4, PSME1, PSME2, PTGDS, PYCARD, RAB27A, RAG1, RELT, RFXANK, RGCC, RIGI, ROMO1, RPS6, RSAD2, RTN4, S100A14, SAMHD1, SENP7, SH2D1A, SLAMF6, SLPI, STAT1, STAT2, TAP1, TAP2, TASL, TFRC, THPO, TIFA, TLR3, TLR8, TMEM126A, TNF, TNFRSF17, TNFRSF18, TNFRSF19, TNFRSF21, TNFRSF25, TNFRSF4, TNFRSF9, TNFSF13B, TNFSF15, TNFSF18, TNFSF4, TNFSF9, TRAT1, TRIM14, TXK, ULBP1, USP44, XCL1, XCR1, ZBP1

Column: 42003_2025_9226_MOESM4_ESM.xlsx-Fig_2G-Unnamed_14
Genes (217): ACKR3, ACKR4, ACVR1B, ACVR1C, AIF1, AMHR2, ATG12, B2M, BATF, BAX, BLNK, BMPR2, C8G, C9, CANX, CCL2, CCL22, CCL26, CCL3L1, CCL4, CCL5, CCL8, CCR10, CCR5, CCR6, CCR7, CCR8, CCR9, CCRL2, CD180, CD1D, CD209, CD27, CD28, CD3E, CD40, CD40LG, CD74, CD79A, CD86, CD8A, CD8B, CGAS, CITED1, CLCF1, CLEC5A, CNOT7, CNTF, COL11A2, COL17A1, COLEC11, CREB1, CRP, CSF1R, CSF2, CSF3R, CST7, CTLA4, CTSB, CTSS, CX3CR1, CXCL10, CXCL11, CXCL12, CXCL14, CXCL8, CXCL9, CXCR5, CXCR6, CYBA, CYSLTR1, DDX3X, DEFB1, DHX58, EBAG9, ECSIT, EMID1, EXOSC3, EXT1, F2RL1, FAS, FASLG, FCGR1A, FCN2, FRK, GAPDH, GDF10, GDF5, GDF6, GZMM, HAVCR2, HMGB2, HSP90AA1, HSP90AB1, HSPA8, IDE, IFI30, IFI35, IFIH1, IFIT3, IFNA1, IFNG, IL12RB2, IL13RA2, IL17C, IL18, IL1A, IL1R2, IL21R, IL25, IL27, IL2RA, IL36R, IL5, IL6, INHBB, IRAK4, IRF1, IRF7, IRF8, ISG15, ISG20, ITM2A, JAG1, JAK2, KLRD1, KLRK1, LBP, LCK, LEPR, LRRC14, LRRC19, LTB, LTF, LY86, LY96, MAD2L2, MAP3K7, MARCO, MEF2C, MFSD6, MIF, MSRB1, MX1, NFIL3, NMB, NMI, OAS1, OAS2, OASL, OSMR, PARK7, PCK1, PGLYRP1, PHB2, PHF14, PJA2, PLSCR1, POLR3F, POU2AF1, PPP6C, PQBP1, PSEN1, PSMB4, PSME1, PSME2, PTGDS, PYCARD, RAB27A, RAB33A, RAG1, RELT, RFXANK, RGCC, RIGI, ROMO1, RPS6, RSAD2, RTN4, S100A14, SAMHD1, SENP7, SH2D1A, SLAMF6, SLPI, STAT1, STAT2, TAP1, TAP2, TASL, TFRC, THPO, TIFA, TLR3, TLR8, TMEM126A, TNF, TNFRSF17, TNFRSF18, TNFRSF19, TNFRSF21, TNFRSF25, TNFRSF4, TNFRSF9, TNFSF13B, TNFSF15, TNFSF18, TNFSF4, TNFSF9, TRAT1, TRIM14, TXK, ULBP1, USP44, XCL1, XCR1, ZBP1
